Gene lists read by software from the paper's tables and supplementary files (Rummagene). Names were converted to human gene symbols, whatever the organism studied; row order is not kept.

Genes (7): TGFB1, KRAS, MMP9, CXCL8, MAPK1, BCL2, IL1B
Column: dentistry-12-00153.nxml-Table_1-Gene

Paper: PMC11203008
